Paper: PMC12320401
Gene lists read by software from the paper's tables and supplementary files (Rummagene). Names were converted to human gene symbols, whatever the organism studied; row order is not kept.

Column: main.nxml-Table_1-Marker
Genes (5): CD3E CD4 CD79A CD8A ELANE

Column: BVTH_VTH-2024-000218-mmc1.pdf-1-Name
Genes (26): ABCA1 ADPGK AP1G1 ATP6V1E1 BANF1 BCL2 BRAF COX6A1 COX7B DYNLL1 GBP5 HADHA LATS2 LGALS3 MAML1 MAML3 MAPK1 MAPK9 NOTCH2 PPM1A PRKAA1 PRKAG2 PTPN1 RAC1 SMAD2 ZFYVE16

Column: BVTH_VTH-2024-000218-mmc1.pdf-2-SCD
Genes (29): ARHGEF2 CASP4 CAT CSNK2B HLA-G HSP90AB1 KAT6A MTMR4 NF1 P4HB PECAM1 PF4 PIK3R5 PLCG2 PPP2CA PREX1 PSMB7 PSMB8 PSMD13 PTGER4 RAP1B SKP1 SLC25A13 SPOPL STAT5B TBL1XR1 TGFBR1 UBA52 YWHAQ

Column: BVTH_VTH-2024-000218-mmc1.pdf-3-ITCH
Genes (27): CFLAR CTBP2 CTNNB1 CUL3 CXCL16 CXCL2 ERN1 FPR1 ICAM1 IFNGR1 IL1RAP ITGA5 ITGB1 LPCAT1 NLRP3 PELI1 PSENEN PTK2B PTPRC SEC61B SP3 STK4 TLN1 VIM XIAP YWHAE YWHAG

Column: BVTH_VTH-2024-000218-mmc1.pdf-4-ANGPTL4
Genes (25): ACSL4 APLP2 CHMP4B CKAP4 CSNK1A1 CXCL8 CXCR4 F11R FABP4 FN1 GNG2 GP1BB HCAR2 HSP90AA1 IQGAP1 JUN LYN MYD88 NUMB PTPN12 S100A12 S100A4 SPP1 TIMP1 VEGFA

Column: BVTH_VTH-2024-000218-mmc1.pdf-5-Name
Genes (19): ADCY7 ARHGEF6 CD69 CTSD DERL1 EGR1 HDAC4 ITGA5 LAMTOR2 NKG7 PC PDHA1 PPARG PTGS2 PTPRC RAPGEF1 SKI SREBF1 TLR8

Column: BVTH_VTH-2024-000218-mmc1.pdf-6-Name
Genes (26): AP1G1 AP1S1 ATF4 CCL2 CD44 CHMP4B CREBBP DAXX FGD2 HMOX1 ITGA5 LAMC1 NLRC4 NR1H3 NRP2 OAS1 PECAM1 PLTP PRKDC PSENEN SIRT1 SLC25A13 STAT3 TXNDC5 VIM XIAP

Column: BVTH_VTH-2024-000218-mmc1.pdf-7-NCF4
Genes (22): CD69 CDKN1A CKAP4 CSF3R CXCL16 FCAR HIF1A HLA-E HSP90AA1 HSP90AB1 ICAM1 JUN MAML3 NLRP3 PELI1 PPARD PREX1 PTGS2 PTPN1 RASGRP4 STK4 VEGFA
